Source: Rummagene, which extracts columns of genes from supplementary tables. Genes are given as human symbols even where the study used another organism, and not in the table's order.

Genes (31): CCR7, CCR8, CD163, CD2, CD3E, CD68, CD79A, CD8A, CD8B, CTLA4, GZMB, HLA-DQB1, HLA-DRA, IL10, IL13, IL21, IRF5, KIR2DL3, KIR2DL4, KIR2DS4, KIR3DL1, KIR3DL2, KIR3DL3, LAG3, MS4A4A, STAT1, STAT5A, STAT5B, STAT6, STIM1, VSIG4
Column: fonc-12-772686.nxml--Description
Caption: CCNB1, KIF2C, CDCA8, TOP2A identified by PPI network analysis ( Figures 10A, B ; **Table 2**)  The top 10 hub genes in the protein-protein interaction (PPI) network ranked by degree methodCDK1CDC20BUB1CCNA2CCNB2AURKBCCNB1KIF2CCDCA8TOP2A

Genes (10): AURKB, BUB1, CCNA2, CCNB1, CCNB2, CDC20, CDCA8, CDK1, KIF2C, TOP2A
Column: fonc-12-772686.nxml--Gene_symbol

Paper: PMC8841357
